Paper: PMC2982801
Source: Rummagene, which extracts columns of genes from supplementary tables. Genes are given as human symbols even where the study used another organism, and not in the table's order.

Column: pbio.1000539.s010.xls-Sheet1-Unnamed_1
Caption: With this criterion 1,003 transcripts were identified representing 827 unique genes (Figure 4C and **Table S2**)  Ls174T Wnt regulated gene list—1,003 transcripts. (0.24 MB XLS)  Click here for additional data file
Genes (598): ACOX2 EMP1 MVP SLC6A6 SLC22A23 SPIB ALDH1B1 MROH7 PLSCR4 CDCA4 HS3ST1 SYNCRIP PDZD2 MUC13 RAB37 AQP3 CALCOCO2 GNPDA2 NFKBIA UGT1A6 CDHR5 KRT20 CDH17 KIF20B GPR161 TMEM53 RAD51AP1 NFKBIZ SP5 DDX60 COL6A2 BCL10 AFAP1 SEMG1 JUNB TPO GDA KLF2 RESF1 TPCN1 KIFC2 LRRC19 FOLR1 GLS IL1R2 S100A14 CACNA1H PAPSS1 CLIC5 TM4SF4 PEA15 PLCD1 EPS8L1 MUC5AC PLA2G2A CBR3 CDKN2B MMEL1 PLEKHA6 EFNB1 CEACAM5 CYP3A7 NSMF ADAMTS13 FA2H FUT6 CYP4F8 IL33 GHRL BTN2A2 EPHB3 REG1A SEMA4G SPRED1 ATP9B FUT5 NOXA1 OASL SMOC2 SPRY2 KRTAP9-2 EFNB2 LRIG1 ANKRD13C S100A4 GSN PLCE1 UPP1 FOXQ1 OPTN PDZD8 EPAS1 RIPK3 GALE KLF4 EPB41L1 FXYD3 LAMC2 BAIAP2L2 HLA-DMA PLA2G4A RHOF MST1 NPAS1 TTC39A PCK1 RGMB TSPAN1 OAZ3 TCF7 TFF2 BCAS1 KLHDC4 FGFR3 INPP1 LSMEM1 PARM1 RNF103 ALS2CL PEX5 S100A10 PLXNA2 ALOX5 TSPAN8 MGLL LMO7 IGSF9 KRTAP3-2 DRC9 METTL27 BDKRB2 TMEM45B ETHE1 PLAAT4 TFF1 CD68 ZG16 RGS16 CKMT1A RELL1 MYO1A ITPR2 KRT80 RAB11FIP1 LAMB3 DOK4 NAV3 BCAR3 PRRG1 IFIT2 PRSS3 TNFAIP2 IMP4 MYOM3 BCAS4 VSNL1 PHLDA2 TSNARE1 FAM13B GSKIP ITPK1 CEMIP PLD1 AKR1C1 PRIM1 CCDC9B ENC1 CDA ZC3H6 CYP26B1 ISX BLOC1S6 FUT3 TXNL4B PATL1 PACSIN1 NHERF1 ZNF473 FUT2 SPINK4 MANF PRSS2 RSPH1 SPDEF NRBP2 NCF2 MLPH AKR1B10 LDHD PHLDA1 ZZEF1 TNPO1 SELENBP1 GEMIN5 MSN PALS1 PAFAH2 RAB3B CDCA7 CASP1 AMER1 EPHA4 LMF1 DENND2A ANKRD42 LMTK1 TOM1L2 AGR2 RFXAP DNAI4 ZNF226 CRIP2 STYK1 TP53INP1 ST6GALNAC2 MAP3K20 TMEM61 LGALS4 EME2 KLK10 ADH5 PKIB ASAP3 B3GAT1 TNFSF12 KLF6 ASAP2 ANXA2 CAPN8 NUCB2 HMGCS2 RHOC SLC37A1 GJB5 PLCD3 SERPINB8 KRTAP3-3 SLC37A2 LBH PNMA5 UGT2B11 KRT33A CEACAM1 ANO1 TNFRSF6B TRIM13 NIPAL2 BDKRB1 PEX11G CYB5R4 TRMT61A VASP MEGF6 NECTIN2 MMD ADIRF EDN2 GALNT5 PTK6 FBLIM1 ABCA3 ID1 FGFBP1 PSCA LAMA3 GLS2 CYTIP FKBP2 CEBPD TMPRSS4 SON CCL28 LMNA CAPN9 PTPRR PLA2G10 RGS2 ASCL2 TRIM10 FOSL2 C18orf54 SLCO2B1 MICAL1 MAT1A LEF1 DQX1 P2RX5 IL18 COXFA4L3 SLC3A2 CA12 DOK7 SYK KCNK5 KIAA1217 ABAT NR3C2 RABAC1 S100A6 ZNF575 TSPAN5 LCN2 PSORS1C1 NDRG1 CYSTM1 NOTCH1 PDZK1IP1 CEACAM7 RLIG1 CORO2A SACK1E SPNS2 MARCO CAMK2N1 RBBP6 EDEM1 FOS ATP10B CCL15 PAQR6 ARL14 ELF3 GCNT3 KRCC1 SBSPON SLC12A2 TPMT BCL3 ZZZ3 S100A16 SLC52A3 RAD54B ACSL5 LRP4 EIF2AK2 PPP2R5C PTPRH PIGR ABCA5 PRTFDC1 FZD5 MALL PLEC MKNK2 CCDC88B ZNRF3 SLC9D1 GPT DISP2 DNAH2 CYP4F2 PHYKPL HEPH SOD3 CDH15 LAMP3 ZFP36 DEFA6 IL15 SQOR PANK3 COL17A1 AP3S1 TSPAN3 SPINK1 WDCP ZCWPW1 ANXA9 MEST EXOC7 LSM7 SFTA2 BRCA2 LIMA1 TNFRSF14 CYBB WWC2 AHNAK SMIM14 AMY1C BTBD16 SMPD3 GJB1 RRAS MUC17 RFLNA MPC1 PRR15L CALB2 LRP10 MTMR11 TFF3 SORBS1 C1orf116 CEACAM6 CAVIN1 APPL2 KIAA1549 LAMB2 SHD WIPI1 RAB15 PCP4 MXD1 ZNF93 TMSB4X FAM216A PDK1 CSTB CALML4 MYC CA1 BTNL8 MYRIP LOXL3 EEIG1 CDK6 PLAUR RAB24 CAPN12 CD177 BTC ARID5B EZR CRIP1 ABCC3 COPA STARD13 UGT2B15 ATP8A1 SLC25A20 LY6D MYOF RFC3 KITLG PCSK4 LTBP1 SYBU FLNB BICDL2 RBKS SLPI CPXM2 TNFRSF1A SLC35A1 PIP5K1B SIRT6 SLC16A5 BTNL3 VILL PGPEP1 VPS13D NOSTRIN NOX1 TMEM80 SLC7A7 ZNF711 MACIR SLC44A4 TAX1BP3 MEI1 CELA3B MROH6 PLCXD1 SERPINC1 AKR1C3 PMAIP1 CYP2B6 BTN3A2 GBP3 FAM177A1 PLAC8 NHERF4 FCGBP ADGRB1 ATP10A RHOBTB3 APOL6 UGT2B17 CLDN23 PI3 UGT2B7 AGPAT4 MOB3B CFB ALDH1L1 SGK2 FABP1 KCNK6 SDCBP2 DEFB1 PAG1 RILP TST ABLIM2 CYP4X1 UGT1A8 KRT19 SPAG9 ANXA4 CYP4F11 S100P MUCL3 GMPPB GUCY2C CTH CANX MYBL1 GALNT10 HIKESHI RNF145 PXMP4 RND3 SNAI1 C19orf33 LGALS3 B3GALT4 CLDN4 DHTKD1 ACSS2 FFAR4 UGT2B10 AXIN2 MAGT1 PTPRO NXF3 PLEKHM1 KRT15 SLC39A11 MORN4 ZFYVE28 POLD4 HRH1 KIF3C HID1 PAOX MICALL2 PRXL2C REG4 OAS1 ASMT AP1S2 MMP15 SNAI3 SEMA3B SEMA3A KRT8 ACSF2 ANTXR2 VIPR1 ITGA3 C1orf54 MUC20 CLIC3 DHRS9 EHD1 PDE9A CTNNB1 HKDC1 CDH12 MEX3A IGF2BP3 ADRA2C GPT2 CCNYL1 ISG20 SLC7A5 SLC67A1 EGR1 EDEM3 RBM47 ADH1C AGR3 UPF3B DUSP2 DHRS3 SMAD9 N4BP2L2 TOB1 IP6K2 MUC2 STAT4 GPRC5A GPA33 HYAL1 ETS2 TMPO F2RL1 KRT18 PRR15 ELAPOR2 BHLHE41 MICAL2 STXBP6 ST3GAL4 HSD17B2 B3GNT3 ST6GALNAC1

Column: pbio.1000539.s011.xls-Sheet1-Unnamed_1
Caption: were identified as Wnt targets after stimulation with Wnt (Figure 5G and 5H and **Table S3**)  HEK293T Wnt-induced gene list after 9 h Wnt induction—1,189 transcripts. (0.30 MB XLS)  Click here for additional data file
Genes (667): SLC14A1 LRRN1 KRT23 NAV2 IGSF10 TLR2 P2RY2 SPN FLNC GSDMD ART3 EMG1 SAMD9L NBL1 CYTL1 SPDEF TSPAN8 MSTO1 CYP2W1 DBNL CEMIP EPHA2 CYP27A1 HSPA2 GDF10 KAZALD1 POU5F1 MB DNAJA4 PLG ATP1A2 MAGEC1 CCL16 EMP1 DDX3Y PLXNB1 XAF1 ANXA1 EPN3 SLC35G5 SH2D5 LCK NUP210L HSD11B2 FGL1 ATF3 FAAP100 TDRD9 MICAL3 AKT1 GYPB ZNF785 GIMAP2 MFGE8 BSND GSTA5 ARAP3 PNOC CD8B FRMD4A GABRE LY96 MRGPRF RNASE6 SH2D1A ALOX5AP IL2RG SERPINE1 NEIL2 PARP12 COL6A3 OLFM1 MT3 LIN28A FNDC3B FGA EIF1AY ZNF43 TFF3 FAM234B PID1 RUNX1 DGKA B3GAT1 FITM2 ANGPT1 CD1E SNX21 PAPPA SLC2A2 IL11 POU2AF1 PDLIM7 S100A11 OAS1 DENND2A SOAT2 HSPA8 EPHB3 MORN1 ZNF135 C4BPA HBD SYNPO NDRG1 VTN MFSD2A ACSM2B TRA PTGFR RGS22 KLHL22 HGF LRRN3 LAMP5 CT55 THBS1 HSH2D GIGYF2 MASP1 DDO IRF9 CRIP2 HOMER3 C1QTNF5 ANKRD35 SLC15A3 ATP6V0A4 IKZF1 PTPRG SLC4A2 SAMSN1 CGAS THNSL2 DYSF CD40 SLC22A4 SBSPON CHEK2 IL18 TMC8 EBF3 ARHGAP15 RARRES1 NTF3 DPYD PTPN6 SPHK1 DOK5 LOXL3 ELMO1 PTPN22 PALMD ATP8B3 KLK11 SLCO1B3 SERINC2 GFI1B ARHGDIB CRMP1 MAPKBP1 KRT7 ARHGAP24 NPR3 TENM2 CALB1 OOEP FYB1 C12orf56 RTL9 TUBB4B PERM1 BATF3 EREG TMEM92 ITGB2 RGS4 ITGB3 PRUNE2 TLR3 PRODH2 ABCB8 SAA4 EPHX1 CDH3 ESPN PAPLN MYO1A SULT1C2 STK32B RHBDL3 ADAD2 SLC12A4 HCAR3 ST14 PON3 A4GALT VWF TCF15 APBB1IP SH2B3 RUNX2 SERPINB2 BTBD16 EGR3 MUC19 PAH CCDC40 PHLDA2 SLC37A2 PRKAR1B CFH SP100 SLC33A2 AEBP1 CPB2 ARHGAP27 ZNF595 FUT1 TMEM132B F11 SPRY4 TMPRSS4 VWA5A AR ETV1 CCL2 NRG1 ICAM1 UCP2 HFE ALOX15B ITGA11 MS4A3 SLAMF7 TRPM1 GBP1 RHEBL1 ZSCAN10 ADH4 CDH9 KCNE4 GBX2 ZNF552 BHMT OLIG2 LRRC15 IL17B SLC12A3 GAS2 CXCL14 HSPB3 AHSG GABRB1 COL6A2 DUSP5 S100A3 RLBP1 SLC51A ENG IL22RA1 G0S2 FOSL2 MMP2 CDH24 RASL10A HEPACAM RHOJ LAPTM5 GAS7 RNF183 IGF1 ZNF93 ZNF697 CLCF1 ZCCHC12 MUCL1 KLRK1 LIPG MAGEL2 GGTLC2 TUBB3 SACK1A PRSS21 SF3B4 TMBIM1 ABCB1 LNX1 PCYT1B NT5E FOSL1 IL1B GDPD5 SGCD MAGEA10 ZNF423 PLAU ZNF347 PAGE2 KRTAP1-5 CTCFL ARRB1 DRAM1 KCNK6 GIT1 HPD ABCG1 ADAMTSL1 CDH4 MX2 KCNN3 DNALI1 HKDC1 THBS2 LPAR6 HEPH ARG1 DUSP6 IL7R IL1R1 DUSP4 CD1A TNS1 HOXA11 INPP4B HP AGR2 TM4SF19 CCND1 HRH1 MYO1G EID3 WNT10A TCIM RASL10B ACSM3 DOCK2 MAFF BIK HNMT SPNS1 CORO1A PPP2R2B ATP10A NLRP2 SPRED2 SCGB3A2 GBP2 PLK3 NPR2 ITIH1 FADS3 LRRC32 SEMA5A SERPINB9 HOXD11 STXBP2 ETV4 BCKDK NPAS1 TNFRSF17 TM4SF18 PDZK1 CYSLTR1 FCHO1 KCNMA1 ATCAY PLA2G2A CLDN3 UGT2B15 BMP6 BIRC7 ALDH1A2 METTL1 AOX1 ZNF784 C2CD2 XKR3 S100A16 ABCC6 CASP4 KDM5D PHEX HMCN1 ACOT11 TGFB1 DSCAM GLP2R SV2B ATP2C2 JUNB FUOM ESR1 AXIN2 EGR2 CXCR4 TSPOAP1 DNAJA1 CHI3L2 CARD11 SLFN12 F5 SFRP2 C6orf141 TFAP2B FOSB NAV3 TCEA3 MCTP2 WNK2 TBL3 SERPINB8 MYO10 FOS NEURL3 LRP1 GPIHBP1 SULT2A1 DHX58 YARS1 GABBR2 SNCAIP SLC1A2 TMEM139 LY86 ZYX FAM124B EMILIN2 NRGN NAA40 BHMT2 GSTA2 LZTS1 FAM3B MSLN HSPB2 UNC93A PPP2R2C SP140 ZNF215 ITGAL MYCL TUBA4A MISP ST6GALNAC1 NOX4 IER3IP1 DKK1 BOK OR51B5 EBI3 NKD1 ACTB UBASH3A BARX1 ADGRE1 APOL1 ENC1 DYNC1I1 F2RL2 TCF7 FSCN1 SPTLC3 CTHRC1 IFI44L CEACAM1 WNT11 EDN2 GRIN2A KIFC3 PPL CD2 LBH GPR39 DOCK10 EDN1 PTPRC CHADL ERP27 EPM2AIP1 GPRC5A TGM2 SHROOM2 EEF1A2 LAT SRGAP1 PREX1 AGGF1 PRR15L CYB5R2 KCTD14 TLR1 TRIM49 KLB MBD2 ZNF558 FMNL1 JAML HSPA1A APOBEC3D TSPYL5 NANOG B4GALNT4 ROR1 PACSIN3 NAT8 IL6 RIPPLY2 AQP10 TFPI2 GNL3L CES1 WFDC2 VIL1 TNS4 CTNND2 TAPBPL GIMAP1 A1CF ADAMTSL4 TMEM88 SLA GAS6 NPR1 BAALC PHLDA1 CGREF1 EGR1 P4HTM AGRN ASB2 MYBPH ST8SIA1 AFAP1L2 LEFTY2 IL1R2 TNFSF13 RHBDL2 PROM1 AGAP2 ACTN4 NLRP7 TNFRSF12A SRRT PTPRE LDHD THRA SLC25A10 HMOX1 CSRNP1 SLC45A3 CYP24A1 TMEM163 MFSD12 CCL26 NTS GIMAP7 SIX6 IER3 PLEKHN1 TOX ETV5 FERMT3 ZNF415 PDLIM2 CD24 KLRC2 LTB CLEC2B PRAP1 ACOT4 ETS1 MAGEC2 WNT6 IRAG2 SP5 LIMD2 EPCAM ZBTB7B NT5DC2 ACRBP SPINK1 KCTD12 SLC2A3 CRIP3 MEIOB USF1 INSL4 CHST9 CD44 PARP14 SPTA1 EDNRB HBA2 C1QTNF2 LRRC38 PROCR HCFC1 FLNA HMX1 LEMD1 ROR2 BMX HENMT1 SOX11 ZKSCAN7 LCT TNFSF10 HHIP AKR1C1 MAP3K12 ACTL8 LGALS2 PRDM7 DTX3L PDE6B VGLL3 CCDC88C GMPPB CHP2 SLC23A1 MYPN CALHM6 CYP4F8 HLA-DQB2 SEZ6L RHOH NOS2 LMO2 EPPK1 ADORA2A JAM2 CTSG MLPH FOXA2 TRAF3IP3 CPZ CAVIN1 PDE2A MDFI TASOR2 COL12A1 THBD DRC11 DDX17 PHF8 HDLBP TUBB6 SYNC HCLS1 LRP10 ANPEP KLRC4 SLC6A4 ACTC1 CSK GASK1B HORMAD1 IRF4 SLC2A14 SERINC5 ATP6V0E2 HPDL HSPA1L RNF151 TRIM5 CXCL2
